Paper: PMC12174466
Source: Rummagene, which extracts columns of genes from supplementary tables. Genes are given as human symbols even where the study used another organism, and not in the table's order.

Column: Table1.xlsx-Sheet1-ID_Genes
Genes (17): CD55 DIO1 DIO2 DUOX1 DUOX2 FOXE1 GLIS3 NKX2-1 PAX8 SLC26A4 SLC5A5 SLC5A8 TG THRA THRB TPO TSHR

Column: Table3.docx-0-Genes
Genes (265): ABTB2 ABTB3 ADM2 AHNAK2 AHR ALDH1A1 ALDH3B1 ALOX15B ALOX5 ANXA1 ANXA2 ANXA3 AQP4 ARHGAP24 ATP6V0E2 B3GNT3 BASP1 BCL2 BHLHE40 BID BMAL1 BMP8A BRINP1 BTNL9 C16orf89 C19orf33 C1orf116 CA4 CAMK2N1 CAPSL CCL13 CD55 CDC42EP5 CDH16 CDH3 CDON CGNL1 CHI3L1 CLCNKA CLCNKB CLDN10 CLIP3 CLMB COL23A1 COL8A2 CST6 CTSC CTSH CTXN1 CWH43 CXCL17 CYP1B1 CYP2S1 DCSTAMP DEPDC1B DEPTOR DIO1 DIO2 DOK7 DSC2 DTX4 DUOXA2 DUSP5 EBF4 EBI3 ELAPOR1 ELF3 ELMO1 EPHB3 ERBB3 ESAM ETHE1 EVA1A EXOC3L2 FAM167A FAM20C FAM240C FAM43A FCGBP FHL1 FN1 FSTL3 GABRB2 GALE GALNT10 GALNT17 GGCT GJB3 GNA14 GPAM GPER1 GRB7 GRIN2C GSTM3 HGD HLF HMGA1 ICAM1 ID4 IFTAP IGFBPL1 IL1RAP IL1RN IPCEF1 IQGAP2 IRS1 ISM1 ITGA2 ITGA3 ITGB4 ITGB8 ITPR1 KCNAB1 KCNIP3 KCNN4 KCNQ3 KIT KLK10 KLK7 KRT19 KRT80 LAD1 LAMB3 LCN2 LDHD LDLR LGALS3 LGI3 LIPG LIPH LMOD1 LRP2 LRRC2 LY6E LY6G6C MACC1 MAMLD1 MAP3K5 MATN2 MET MFGE8 MGAT3 MIOX MMP15 MPPED2 MPZL2 MRO MT1E MT1F MT1G MT1H MT1M MT1X MUC1 MUC21 MXRA8 NALF2 NECTIN4 NFE2L3 NGEF NRIP1 NXN OGDHL OR2W3 OTOS PALM PDE5A PDE8B PDLIM4 PERP PGF PKHD1L1 PLA2R1 PLAU PLAUR PLCD3 PLEKHA6 PLVAP PPARGC1A PPL PPP1R1B PRICKLE1 PROS1 PRR15L PTPRE PTPRU QSOX1 RAP1GAP RASD2 RCAN2 RGS16 RND3 RSPO4 RUNX1 S100A10 S100A11 S100A4 S100A6 SCARA3 SCD SCEL SDC4 SDF2L1 SEL1L3 SELENOV SEMA3D SERPINA1 SFN SFTPB SLC16A2 SLC1A1 SLC22A31 SLC25A15 SLC25A29 SLC26A4 SLC26A7 SLC27A6 SLC34A2 SLC4A4 SLC5A8 SLPI SNTA1 SOD3 SORBS2 SOX4 SPOCK2 SPTBN2 SPX ST6GALNAC5 STRA6 SULT1A2 SYT12 SYTL5 TACSTD2 TBC1D2 TCF7L1 TFCP2L1 TFF3 TG TGFBR1 TIMP1 TM4SF1 TMEM171 TMEM178B TMEM79 TMEM88 TMEM92 TMPRSS4 TMPRSS6 TMSB10 TNFRSF11B TNFRSF12A TNFRSF21 TPO TRIM58 TSPAN33 UPP1 VAV3 VEGFA VTCN1 WDR72 WNT10A WNT4 WSCD2 ZMAT4

Column: Table4.docx-0-Genes
Genes (31): ALOX5 C16orf89 CCL17 CD55 CEACAM6 COL3A1 CTHRC1 DUOXA2 DUSP5 FAM167A FGFBP1 FN1 GPNMB HHATL HLA-DQA2 IL33R KRT19 LCN2 LYZ MARCO MMP7 MUC1 NALF2 PLAUR S100A10 S100A9 SFN SFTPB SLC26A7 SPP1 TNC

Column: Table5.docx-0-Overlapping_genes
Genes (16): ALOX5 C16orf89 CD55 DUOXA2 DUSP5 FAM167A FN1 KRT19 LCN2 MUC1 NALF2 PLAUR S100A10 SFN SFTPB SLC26A7
